Paper: PMC12192600
Gene lists read by software from the paper's tables and supplementary files (Rummagene). Names were converted to human gene symbols, whatever the organism studied; row order is not kept.

Column: ijms-26-05871.nxml-Table_6-Recurrent_Molecular_Alterations
Genes (13): KMT2C, JAK1, TET2, SOCS1, SOCS3, TP53, STAT3, PTPN1, KMT2D, HDAC2, CREBBP, DNMT3A, CHD2
